Paper: PMC11370482 (part 7 of 10)
Gene lists read by software from the paper's tables and supplementary files (Rummagene). Names were converted to human gene symbols, whatever the organism studied; row order is not kept.

Column: media-2.xlsx-NBII-165_imputed-Gene; media-2.xlsx-NBII-165_imputed-label
Genes (2147): AAAS, AARS1, AARS2, AASS, AATF, ABCB1, ABCB6, ABCC1, ABCD3, ABCE1, ABCF2, ABHD10, ABI1, ACAA1, ACAA2, ACAD9, ACADM, ACADSB, ACAT1, ACBD3, ACIN1, ACLY, ACO2, ACOT1, ACOT7, ACOT8, ACOT9, ACOX1, ACP2, ACSF3, ACSL1, ACSL3, ACSL4, ACTB, ACTC1, ACTG1, ACTL6A, ACTN1, ACTN4, ACTR1A, ACTR2, ACTR3, ADAR, ADD1, ADGRF5, ADNP, ADPGK, AFDN, AFG3L2, AGK, AGPS, AGTRAP, AHCY, AHCYL1, AHNAK, AIFM1, AIMP1, AIMP2, AIP, AK2, AK4, AKAP1, AKAP12, AKAP17A, AKAP8, AKAP8L, ALB, ALCAM, ALDH18A1, ALDH1B1, ALDH2, ALDH3A2, ALDH5A1, ALDH6A1, ALDH7A1, ALDOA, ALKBH5, AMFR, AMOT, ANAPC7, ANKLE2, ANLN, ANP32A, ANP32B, ANXA2, ANXA5, ANXA6, AP1AR, AP2A1, AP2A2, AP2B1, AP2M1, AP2S1, APEX1, APH1A, API5, APLP2, APMAP, APOL2, APOO, APOOL, APP, APRT, AQR, ARCN1, ARF1, ARFGAP1, ARFGAP2, ARFIP1, ARFRP1, ARG1, ARG2, ARGLU1, ARHGDIA, ARID1A, ARL15, ARL6IP1, ARL6IP4, ARL6IP5, ARL8B, ARLN, ARMC1, ARMC10, ARMCX3, ARPC1A, ARPC1B, ARPC2, ARPC3, ARPC4, ASAH1, ASH2L, ATAD1, ATAD2, ATAD3A, ATAD3B, ATIC, ATL2, ATP11C, ATP1A1, ATP1B1, ATP1B3, ATP2A2, ATP2B1, ATP2B4, ATP2C1, ATP5F1A, ATP5F1B, ATP5F1C, ATP5F1E, ATP5MF, ATP5MG, ATP5MK, ATP5PB, ATP5PD, ATP5PO, ATP6V0A1, ATP6V0A2, ATP6V0C, ATP6V0D1, ATP6V1A, ATP6V1B2, ATP6V1G1, ATP6V1H, ATRX, AUP1, AURKAIP1, AURKB, B3GAT3, B4GALT1, B4GALT2, B4GAT1, BAG2, BAG5, BAG6, BAK1, BANF1, BAX, BAZ1A, BAZ1B, BBS4, BCAP31, BCAS2, BCKDHA, BCKDHB, BCL7A, BCLAF1, BCS1L, BDH1, BEND7, BMS1, BNIP1, BOP1, BPNT2, BPTF, BRD2, BRD3, BRD4, BRD8, BRI3BP, BRIX1, BSDC1, BSG, BUB3, BYSL, BZW2, C1QBP, C1orf35, C5orf15, C8orf82, CA2, CACNG6, CACTIN, CACYBP, CAD, CADM1, CALR, CALR3, CALU, CAMLG, CAND1, CANX, CAP1, CAPRIN1, CAPZA1, CAPZA2, CAPZB, CASP14, CASP2, CAT, CBX1, CBX3, CBX5, CCAR1, CCAR2, CCDC126, CCDC22, CCDC47, CCDC51, CCNB1, CCNT1, CCT2, CCT3, CCT4, CCT5, CCT6A, CCT7, CCT8, CD151, CD2BP2, CD320, CD47, CD63, CD81, CD9, CD99, CDC37, CDC40, CDC42, CDC50B, CDC5L, CDC73, CDH2, CDIPT, CDK1, CDK11B, CDK12, CDK2, CDKAL1, CDKN2A, CDS2, CEBPZ, CEBPZOS, CELF1, CELF2, CEPT1, CERS1, CERS2, CERS5, CERS6, CFL1, CFL2, CHAF1A, CHAF1B, CHAMP1, CHCHD3, CHD1, CHD3, CHD4, CHDH, CHERP, CHORDC1, CHRAC1, CHST12, CHST14, CIRSR, CISD1, CISD2, CKAP4, CKAP5, CKB, CKMT1A, CLCN3, CLDN12, CLGN, CLINT1, CLNS1A, CLPB, CLPP, CLPTM1, CLPTM1L, CLPX, CLTA, CLTC, CMAS, CMSS1, CMTM3, CMTM6, CNBP, CNIH4, CNP, CNPY2, COG3, COIL, COLGALT1, COMT, COPA, COPB1, COPB2, COPE, COPG1, COPG2, COPS3, COPZ1, COQ3, COQ6, COQ8A, CORO1B, CORO1C, COX15, COX20, COX4I1, COX5A, COX5B, COX6A1, COX7C, COXFA4, CPD, CPOX, CPSF1, CPSF2, CPSF3, CPSF6, CPSF7, CPT2, CPVL, CRELD1, CRNKL1, CRTAP, CRYZ, CS, CSDE1, CSE1L, CSNK2A1, CSNK2A2, CSNK2B, CSTF1, CSTF2, CSTF3, CTBP1, CTBP2, CTCF, CTNNA1, CTNNB1, CTNNBL1, CTNND1, CTPS1, CTR9, CTSA, CTSC, CTSD, CTTN, CUL4B, CUX1, CWC22, CWC27, CXADR, CYB561D2, CYB5R3, CYC1, CYCS, CYFIP2, CYP51A1, DAD1, DAGLB, DAP3, DARS1, DARS2, DAXX, DAZAP1, DBN1, DBT, DCAF7, DCAKD, DCD, DCSTAMP, DCXR, DDB1, DDOST, DDX1, DDX10, DDX17, DDX18, DDX20, DDX21, DDX23, DDX24, DDX27, DDX39A, DDX39B, DDX3X, DDX41, DDX42, DDX46, DDX47, DDX5, DDX50, DDX51, DDX52, DDX54, DDX56, DDX6, DECR1, DEGS1, DEK, DERL1, DERL2, DHCR24, DHCR7, DHRS4, DHRS7B, DHX15, DHX16, DHX30, DHX33, DHX36, DHX37, DHX40, DHX8, DHX9, DIDO1, DIS3, DKC1, DLAT, DLD, DLST, DNAJA1, DNAJA2, DNAJA3, DNAJC1, DNAJC10, DNAJC11, DNAJC13, DNAJC5, DNAJC7, DNASE2, DNMT1, DNTTIP2, DOLPP1, DPF2, DPM1, DRG1, DSC1, DSC3, DSG1, DSG2, DSP, DUT, DYNC1H1, DYNLL1, EARS2, EBNA1BP2, EBP, ECE1, ECH1, ECHDC1, ECHS1, ECI1, ECI2, ECSIT, EDC4, EEA1, EEF1A1, EEF1A2, EEF1B2, EEF1D, EEF1G, EEF2, EFCAB14, EFTUD2, EHMT2, EI24, EIF1AY, EIF2A, EIF2S1, EIF2S3, EIF3A, EIF3B, EIF3CL, EIF3D, EIF3E, EIF3F, EIF3G, EIF3H, EIF3I, EIF3J, EIF3K, EIF3L, EIF3M, EIF4A1, EIF4A3, EIF4B, EIF4E, EIF4G1, EIF4G2, EIF4H, EIF5, EIF5A, EIF5B, EIF6, ELAC2, ELAVL1, ELOVL1, ELOVL5, EMB, EMC1, EMC10, EMC6, EMC7, EMC8, EMD, EMG1, ENAH, ENDOD1, ENDOG, ENO1, ENO3, ENPP7, ENTPD7, EPB41L2, EPB41L3, EPHX1, EPRS1, ERAL1, ERH, ERLIN2, ERMP1, ERO1A, ERP29, ERP44, ESD, ESYT1, ETF1, ETFA, ETFB, ETFDH, EWSR1, EXOC5, EXOSC10, EXOSC2, EXOSC3, EXOSC4, EXOSC5, EXOSC6, EXOSC7, EXOSC8, EXOSC9, EZR, FAF2, FAHD1, FAM114A2, FAM162A, FAM177A1, FAM234A, FAM3C, FAM8A1, FARSA, FARSB, FASN, FASTKD2, FASTKD4, FASTKD5, FBL, FCF1, FDXR, FECH, FH, FIP1L1, FKBP10, FKBP14, FKBP4, FKBP8, FLAD1, FLG2, FLNA, FLNB, FLOT1, FLOT2, FLVCR1, FMR1, FOXRED1, FTH1, FTSJ3, FUBP1, FUBP3, FUCA2, FUS, FXR1, G3BP1, G6PC3, GAA, GADD45GIP1, GALNT1, GALNT2, GALNT4, GANAB, GAPDH, GAR1, GART, GAS1, GBA1, GCC1, GCDH, GCN1, GCSH, GDE1, GDI2, GET3, GFM1, GGCX, GGH, GHITM, GJA1, GLA, GLDC, GLG1, GLO1, GLRX5, GLS, GLUD1, GLYR1, GM2A, GNA11, GNAI1, GNAI2, GNAI3, GNAS, GNB1, GNB2, GNG12, GNL2, GNL3, GNPAT, GNS, GOLGA2, GOLGA4, GOLGA5, GOLGA7, GOLGB1, GOLIM4, GOLPH3, GOLT1B, GOPC, GOSR1, GOSR2, GOT2, GPAA1, GPAT4, GPD2, GPHRA, GPI, GPKOW, GPM6B, GPR107, GPR108, GPRC5B, GPT2, GPX8, GRHL3, GRHPR, GRN, GRPEL1, GRSF1, GRWD1, GSR, GSTK1, GSTP1, GTF2I, GTF3C1, GTF3C3, GTF3C4, GTF3C5, GTPBP3, GTPBP4, GUF1, H1-0, H1-10, H1-2, H1-4, H2AC11, H2AC4, H2AZ1, H2BC26, H2BC5, H3C1, H4C1, HACD3, HACL1, HACL2, HADH, HADHA, HADHB, HARS1, HCCS, HCFC1, HDAC1, HDAC2, HDGFL2, HDHD5, HDLBP, HEATR1, HELLS, HEXA, HEXB, HGS, HIBADH, HIBCH, HIGD1A, HIGD2A, HINT2, HK1, HK2, HLA-B, HLA-C, HM13, HMGB1, HMOX2, HNRNPA0, HNRNPA1, HNRNPA2B1, HNRNPA3, HNRNPAB, HNRNPC, HNRNPD, HNRNPDL, HNRNPF, HNRNPH1, HNRNPH2, HNRNPH3, HNRNPK, HNRNPL, HNRNPLL, HNRNPM, HNRNPR, HNRNPU, HNRNPUL1, HNRNPUL2, HP1BP3, HPRT1, HRAS, HRNR, HS2ST1, HSCB, HSD17B10, HSD17B11, HSD17B12, HSD17B4, HSDL1, HSDL2, HSP90AA1, HSP90AB1, HSP90B1, HSPA13, HSPA1A, HSPA1L, HSPA4, HSPA4L, HSPA5, HSPA8, HSPA9, HSPB1, HSPD1, HSPE1, HSPH1, HTATSF1, HYOU1, IARS1, IARS2, IBA57, ICMT, IDH2, IDH3A, IDH3B, IDH3G, IER3IP1, IGF2BP1, IGF2BP2, IGF2BP3, IGF2R, IK, ILF2, ILF3, IMMT, IMP3, IMPDH2, INA, INCENP, INTS3, IPO4, IPO5, IPO7, IQGAP1, IRS4, ISG20L2, ISOC2, ITGB1, ITM2C, JUP, KARS1, KCTD12, KDELR1, KDELR3, KDM1A, KDSR, KHDRBS1, KHSRP, KIAA2013, KIF20B, KIF22, KIF5B, KLK11, KLK14, KPNA1, KPNA2, KPNA3, KPNB1, KPRP, KRR1, KRT1, KRT10, KRT14, KRT16, KRT2, KRT3, KRT5, KRT6B, KRT6C, KRT74, KRT77, KRT78, KRT9, KTN1, L2HGDH, LAMP1, LAMP2, LAMTOR1, LAP3, LAPTM4A, LAPTM4B, LARP1, LARP4, LARP7, LARS1, LARS2, LAS1L, LBR, LCLAT1, LDAH, LDHA, LDHB, LETM1, LIG3, LIPA, LITAF, LLPH, LMAN1, LMAN2, LMBR1, LMBRD1, LMBRD2, LMNA, LMNB1, LMNB2, LNPK, LOC102724594, LONP1, LPCAT1, LPCAT3, LRPPRC, LRRC10B, LRRC47, LRRC59, LRWD1, LSM4, LSS, LUC7L, LUC7L2, LUC7L3, LYAR, LYRM7, LYSMD3, M6PR, MACROD1, MACROH2A1, MACROH2A2, MAD1L1, MAGOH, MAK16, MAN1A1, MAN1B1, MAN2A1, MAP4, MAPRE1, MARCKS, MARCKSL1, MARS2, MAT2A, MATR3, MAVS, MBD3, MBLAC2, MBNL2, MBTPS2, MCAT, MCCC1, MCCC2, MCM2, MCM3, MCM4, MCM5, MCM6, MCM7, MDC1, MDH1, MDH2, MDN1, ME2, MED24, MESD, METAP2, MFN1, MFSD8, MGAT1, MGAT2, MGME1, MGST2, MGST3, MIA2, MIA3, MICOS13, MIF, MINPP1, MIPEP, MKI67, MLEC, MMAB, MMGT1, MMUT, MOGS, MPC2, MPG, MPHOSPH10, MPST, MPV17, MPV17L2, MRC2, MRE11, MRGBP, MRM3, MRPL10, MRPL11, MRPL12, MRPL13, MRPL14, MRPL15, MRPL16, MRPL17, MRPL19, MRPL2, MRPL20, MRPL21, MRPL22, MRPL24, MRPL28, MRPL3, MRPL34, MRPL35, MRPL37, MRPL38, MRPL39, MRPL4, MRPL43, MRPL44, MRPL45, MRPL46, MRPL47, MRPL50, MRPL53, MRPL58, MRPS11, MRPS14, MRPS16, MRPS17, MRPS18C, MRPS21, MRPS22, MRPS23, MRPS24, MRPS25, MRPS27, MRPS30, MRPS31, MRPS34, MRPS35, MRPS5, MRPS7, MRPS9, MRTO4, MSH2, MSMO1, MSN, MTA2, MTA3, MTAP, MTCH1, MTCH2, MTDH, MTFP1, MTHFD1, MTHFD1L, MTHFD2, MTPAP, MTREX, MTX1, MTX2, MYADM, MYBBP1A, MYEF2, MYH1, MYH10, MYH9, MYL12B, MYL6, MYO1B, NAA15, NAAA, NABP2, NADK2, NAGLU, NAP1L1, NAPA, NARS1, NASP, NAT10, NAXE, NBN, NCAPD2, NCBP1, NCBP2, NCBP3, NCEH1, NCLN, NCOA5, NCSTN, NDC1, NDFIP1, NDFIP2, NDUFA10, NDUFA11, NDUFA13, NDUFA5, NDUFA8, NDUFA9, NDUFAF3, NDUFAF4, NDUFB1, NDUFB10, NDUFB11, NDUFB3, NDUFB4, NDUFB5, NDUFB8, NDUFB9, NDUFC2, NDUFS1, NDUFS2, NDUFS3, NDUFS7, NDUFS8, NDUFV1, NEDD8, NEFM, NENF, NFS1, NHP2, NIFK, NIP7, NIPA2, NIPSNAP1, NIPSNAP2, NKAP, NKRF, NKTR, NME2, NME6, NNT, NOC2L, NOC3L, NOC4L, NOL10, NOL11, NOL6, NOL7, NOL8, NOL9, NOLC1, NOM1, NOMO3, NONO, NOP10, NOP14, NOP16, NOP2, NOP53, NOP56, NOP58, NPC1, NPDC1, NPEPPS, NPLOC4, NPM1, NPM3, NPTN, NRAS, NRM, NSA2, NSDHL, NSF, NSRP1, NSUN2, NT5C3A, NT5DC2, NTMT1, NTPCR, NUCB1, NUCB2, NUCLEOLIN, NUDT21, NUMA1, NUP107, NUP133, NUP153, NUP155, NUP160, NUP188, NUP205, NUP214, NUP35, NUP37, NUP43, NUP50, NUP62, NUP85, NUP88, NUP93, NUP98, NVL, NXF1, OAT, OCIAD1, OGDH, OGT, OLA1, OPA1, OPA3, ORMDL2, OSBP, OSTC, OXCT1, P3H1, P4HA1, P4HB, PA2G4, PABPC1, PABPC4, PABPN1, PAF1, PAICS, PAM16, PARL, PARN, PARP1, PAXIP1, PBRM1, PC, PCBP1, PCBP2, PCCA, PCID2, PCK2, PCNA, PCYOX1, PCYOX1L, PDCD11, PDCD2L, PDCD6IP, PDE12, PDF, PDHA1, PDHB, PDIA3, PDIA4, PDIA5, PDIA6, PDS5A, PES1, PEX16, PFAS, PFN1, PGAM1, PGAM5, PGD, PGK1, PGRMC1, PGRMC2, PHB1, PHB2, PHF10, PHF14, PHF3, PHF5A, PHF6, PHGDH, PHRF1, PI4K2A, PICALM, PIGG, PIGK, PIGU, PIP, PIP4P1, PITRM1, PKM, PKN2, PKP1, PLBD2, PLD3, PLEC, PLIN2, PLIN3, PLK1, PLOD1, PLOD3, PLP2, PLRG1, PLS3, PLSCR1, PMPCA, PMPCB, PNISR, PNKD, PNN, PNO1, PNPT1, PODXL, POGLUT3, POLDIP2, POLDIP3, POLE3, POLR1A, POLR1B, POLR1C, POLR1F, POLR2B, POLR2C, POLR2E, POLR2I, PON2, POTEE, POTEJ, PPA1, PPA2, PPAN, PPIA, PPIB, PPIE, PPIF, PPIG, PPIH, PPIL4, PPM1G, PPP1CA, PPP1CB, PPP1CC, PPP1R10, PPP1R8, PPP2CA, PPP2R1A, PPP5C, PPT1, PPWD1, PQBP1, PRAF2, PRCP, PRDX1, PRDX2, PRDX3, PRDX4, PRDX5, PRDX6, PRELID1, PRKACA, PRKAR2A, PRKCSH, PRKDC, PRMT1, PRMT5, PRP4K, PRPF19, PRPF3, PRPF31, PRPF38A, PRPF38B, PRPF4, PRPF40A, PRPF6, PRPF8, PRPS2, PRRC1, PRSS1, PRSS3, PRXL2A, PSAP, PSAT1, PSIP1, PSMA1, PSMA2, PSMA3, PSMA6, PSMA7, PSMB1, PSMB2, PSMB3, PSMC1, PSMC2, PSMC3, PSMC4, PSMC5, PSMD1, PSMD11, PSMD12, PSMD13, PSMD14, PSMD2, PSMD3, PSMD6, PSMD7, PSMD8, PSME3, PSPC1, PTBP1, PTCD3, PTDSS1, PTGES2, PTGES3, PTGR3, PTK7, PTPN1, PTRH2, PTTG1IP, PUF60, PUM1, PUM3, PUS1, PWP1, PWP2, PXMP4, PYCR1, PYCR2, PYGL, QRSL1, QSOX2, RAB10, RAB11B, RAB11FIP1, RAB13, RAB14, RAB18, RAB1A, RAB1B, RAB21, RAB23, RAB2A, RAB35, RAB5A, RAB5B, RAB5C, RAB6A, RAB7A, RAB8A, RAB8B, RAB9A, RABAC1, RAC1, RACK1, RAD21, RAD50, RAE1, RAI14, RALA, RALY, RAN, RANBP1, RANBP2, RANGAP1, RAP1A, RAP1B, RAP2C, RARS1, RBBP4, RBBP5, RBBP6, RBBP7, RBM10, RBM12B, RBM14, RBM15, RBM15B, RBM17, RBM19, RBM22, RBM25, RBM26, RBM27, RBM28, RBM3, RBM34, RBM39, RBM4, RBM45, RBM6, RBM8A, RBMX, RBMX2, RCC1, RCC2, RCE1, RCL1, RCN1, RCN2, RDH11, RDH14, RDX, RECQL5, REEP2, REEP3, REEP4, REEP5, REEP6, RER1, RETREG2, RETREG3, REXO4, RFC1, RFC2, RFC3, RFC4, RFC5, RFX1, RHBDD2, RHOA, RHOB, RHOG, RHOT2, RIF1, RIOX2, RMDN1, RMDN3, RNASE1, RNF121, RNF13, RNF2, RNF40, RNH1, RNMT, RNPS1, RO60, RPA1, RPF2, RPL10, RPL10A, RPL11, RPL12, RPL13, RPL13A, RPL14, RPL15, RPL17, RPL18, RPL18A, RPL19, RPL21, RPL22, RPL23, RPL23A, RPL24, RPL26, RPL27, RPL27A, RPL28, RPL29, RPL3, RPL30, RPL31, RPL32, RPL34, RPL35, RPL35A, RPL36, RPL36AL, RPL37, RPL38, RPL39, RPL4, RPL5, RPL6, RPL7, RPL7A, RPL8, RPL9, RPLP0, RPLP1, RPLP2, RPN1, RPN2, RPP14, RPRD1A, RPRD1B, RPRD2, RPS10, RPS11, RPS12, RPS13, RPS14, RPS15, RPS15A, RPS16, RPS17, RPS18, RPS2, RPS20, RPS23, RPS24, RPS25, RPS26, RPS27, RPS27A, RPS28, RPS29, RPS3, RPS3A, RPS4X, RPS5, RPS6, RPS7, RPS8, RPS9, RPSA, RRAS2, RRBP1, RRP1, RRP12, RRP15, RRP1B, RRP8, RRP9, RRS1, RSF1, RSL1D1, RSL24D1, RSRC1, RSRC2, RTCB, RTN3, RTN4, RTN4IP1, RTRAF, RUSF1, RUVBL1, RUVBL2, S100A9, S1PR2, SACM1L, SAFB, SAFB2, SAMM50, SAR1A, SAR1B, SARNP, SARS2, SART1, SATB2, SC5D, SCAF1, SCAF4, SCAF8, SCAMP1, SCAMP2, SCAMP3, SCAMP4, SCARB1, SCARB2, SCCPDH, SCD, SCFD1, SCML2, SCO1, SCO2, SCP2, SCRIB, SDHA, SDHB, SDHD, SDR39U1, SEC11A, SEC13, SEC22A, SEC23A, SEC24B, SEC24C, SEC31A, SEC61A1, SEC61B, SEC61G, SEC62, SEC63, SEH1L, SEL1L, SELENOI, SELENOK, SENP3, SERBP1, SERPINB12, SERPINH1, SETD1A, SF1, SF3A1, SF3A2, SF3A3, SF3B1, SF3B2, SF3B3, SF3B4, SF3B5, SF3B6, SFPQ, SFSWAP, SFT2D3, SFXN1, SFXN4, SGPL1, SH3GLB1, SHMT2, SHOC2, SHPRH, SIGMAR1, SIN3A, SLC11A2, SLC12A2, SLC12A9, SLC15A4, SLC16A1, SLC16A10, SLC17A5, SLC18B1, SLC1A1, SLC1A3, SLC1A5, SLC25A1, SLC25A10, SLC25A11, SLC25A12, SLC25A13, SLC25A14, SLC25A17, SLC25A20, SLC25A22, SLC25A24, SLC25A3, SLC25A32, SLC25A4, SLC25A5, SLC25A6, SLC27A4, SLC29A1, SLC29A3, SLC2A1, SLC2A10, SLC2A6, SLC2A8, SLC30A1, SLC30A4, SLC30A5, SLC30A7, SLC30A9, SLC31A1, SLC33A1, SLC35B2, SLC35E1, SLC35F1, SLC35F2, SLC35F6, SLC37A3, SLC38A12, SLC38A2, SLC38A7, SLC38A9, SLC39A1, SLC39A14, SLC39A3, SLC3A2, SLC43A1, SLC44A1, SLC49A4, SLC4A2, SLC5A6, SLC60A2, SLC6A15, SLC71A1, SLC71A2, SLC75A1, SLC7A1, SLC7A5, SLC9A6, SLC9A8, SLIRP, SLTM, SMARCA1, SMARCA4, SMARCA5, SMARCB1, SMARCC1, SMARCC2, SMARCD2, SMARCE1, SMC1A, SMC2, SMC3, SMC4, SMC6, SMCHD1, SMN1, SMU1, SNAP23, SND1, SNIP1, SNRNP200, SNRNP40, SNRNP70, SNRPA1, SNRPB, SNRPC, SNRPD1, SNRPD2, SNRPD3, SNRPE, SNRPF, SNRPG, SNTB2, SNU13, SNW1, SNX27, SNX3, SNX5, SNX6, SOAT1, SOD2, SON, SORD, SPCS2, SPEN, SPG21, SPNS1, SPOUT1, SPPL2A, SPTA1, SPTAN1, SPTBN1, SPTBN2, SPTLC1, SQLE, SRCAP, SREK1, SRM, SRP14, SRP54, SRP68, SRP72, SRP9, SRPK1, SRPRA, SRPRB, SRRM1, SRRM2, SRRT, SRSF1, SRSF10, SRSF11, SRSF12, SRSF2, SRSF3, SRSF4, SRSF5, SRSF6, SRSF7, SRSF8, SRSF9, SSB, SSBP1, SSR1, SSR3, SSR4, SSRP1, ST13, ST3GAL4, STAG2, STARD3, STARD3NL, STARD7, STEAP3, STIM1, STIP1, STK25, STOM, STOML2, STRAP, STRN, STT3A, STT3B, STUB1, STX10, STX12, STX18, STX5, STX6, STX7, STX8, STXBP3, SUCLA2, SUCLG1, SUCLG2, SUGP2, SUMO1, SUMO3, SUPT16H, SUPT5H, SUPT6H, SUPV3L1, SURF4, SURF6, SV2A, SYAP1, SYMPK, SYNCRIP, SYNGR1, SYNGR2, SYPL2, SYS1, TACO1, TAF15, TAF5, TAGLN2, TAMM41, TARDBP, TARS1, TARS2, TASOR, TBC1D15, TBL2, TBL3, TCERG1, TCOF1, TCP1, TECR, TEX10, TFAM, TFB1M, TFB2M, TFCP2, TFRC, TGM3, THEM6, THOC1, THOC2, THOC3, THOC5, THOC6, THRAP3, TIAL1, TIMCC, TIMM17A, TIMM17B, TIMM22, TIMM23, TIMM44, TIMM50, TIMMDC1, TIPE3, TJP1, TKT, TLN1, TM2D2, TM7SF2, TM9SF1, TM9SF2, TM9SF3, TM9SF4, TMBIM6, TMED1, TMED10, TMED2, TMED3, TMED4, TMED7, TMED9, TMEM106B, TMEM106C, TMEM109, TMEM115, TMEM123, TMEM126A, TMEM160, TMEM165, TMEM167A, TMEM168, TMEM177, TMEM184C, TMEM192, TMEM205, TMEM245, TMEM259, TMEM263, TMEM268, TMEM33, TMEM38B, TMEM41A, TMEM43, TMEM59, TMEM65, TMEM87A, TMEM9, TMEM97, TMF1, TMPO, TMPPE, TMT1A, TMTC3, TMUB2, TMX1, TMX2, TMX3, TNFRSF10B, TNPO1, TOE1, TOMM20, TOMM22, TOMM40, TOMM70, TOP1, TOP2A, TOP2B, TOR1AIP1, TOR1AIP2, TP53, TP53BP1, TPBG, TPD52, TPD52L2, TPI1, TPM3, TPP1, TPR, TPX2, TRA2A, TRA2B, TRABD, TRAP1, TRIM28, TRMT10C, TRMT1L, TRRAP, TSFM, TSLIG3A, TSPAN3, TSPAN6, TSPAN7, TSPO, TSR1, TST, TTF2, TTN, TTYH2, TTYH3, TUBA1B, TUBA1C, TUBB, TUBB2B, TUBB4A, TUBB4B, TUBG1, TXN, TXNDC12, TXNDC5, TXNRD2, U2AF2, U2SURP, UBA2, UBAC2, UBE4A, UBIAD1, UBQLN4, UBTF, UBXN4, UFD1, UFL1, UGGT1, UHRF1, UNC50, UPF1, UPK1A, UQCC5, UQCC6, UQCR10, UQCRC1, UQCRC2, UQCRFS1, UQCRH, UQCRQ, USO1, USP10, USP39, USP5, USP7, UTP14A, UTP15, UTP18, UTP20, UTP25, UTP3, UTP4, UTP6, UTRN, VAMP2, VAMP3, VAMP7, VANGL1, VANGL2, VAPA, VAPB, VARS1, VAT1, VCP, VDAC1, VDAC2, VDAC3, VIM, VIRMA, VKORC1, VKORC1L1, VMA12, VMP1, VPS26A, VPS35, VRK1, VTA1, VTI1B, WARS2, WDR12, WDR18, WDR3, WDR36, WDR43, WDR46, WDR74, WDR75, WDR82, WFS1, WIZ, WLS, WNK4, WTAP, XAB2, XPO1, XPO5, XRCC1, XRCC5, XRCC6, XRN2, YARS2, YBX1, YBX3, YES1, YIF1A, YIF1B, YIPF2, YIPF3, YIPF4, YIPF6, YLPM1, YME1L1, YTHDC1, YWHAE, YWHAH, YWHAQ, YWHAZ, ZC3H11A, ZC3H13, ZC3H14, ZC3H4, ZC3HAV1, ZC3HC1, ZCCHC17, ZDHHC12, ZDHHC20, ZDHHC3, ZDHHC9, ZFPL1, ZFR, ZFYVE16, ZMPSTE24, ZMYM3, ZMYM4, ZNF207, ZNF326, ZNF638, ZNFX1, ZRANB2, ZW10

Column: media-2.xlsx-Enriched_chol-diazirines-gene_lookup
Genes (232): ACP2, ADPGK, AGTRAP, APH1A, APOL2, APOO, ARFGAP1, ARL15, ARL6IP1, ARL6IP5, ATL2, ATP11C, ATP1A1, ATP1B3, ATP2B1, ATP2C1, ATP5MK, AUP1, B4GALT1, B4GAT1, BNIP1, BRI3BP, BSG, CADM1, CANX, CCDC47, CD151, CD320, CD63, CD81, CD9, CDIPT, CEBPZOS, CERS1, CERS2, CERS6, CHST14, CISD1, CKAP4, CLCN3, CLPTM1L, CMTM6, COX15, COX4I1, DAGLB, DERL1, DHCR24, DHCR7, DNAJC1, DOLPP1, EI24, ELOVL5, ENDOD1, EPHX1, FAM114A2, FAM162A, FAM177A1, FAM3C, FAM8A1, FKBP8, FLVCR1, GALNT1, GALNT2, GALNT4, GDE1, GGCX, GNAI1, GOLGA7, GOLIM4, GOLT1B, GOSR2, GPAA1, GPR107, GPR108, GPX8, HIGD1A, HLA-C, HM13, HMOX2, HS2ST1, HSD17B12, HSPA13, ICMT, ITGB1, ITM2C, KDELR1, KDSR, KIAA2013, LAMP1, LAMP2, LETM1, LMBR1, LMBRD1, M6PR, MGST3, MYADM, NCSTN, NDUFA11, NPC1, NPTN, OPA3, PGRMC1, PGRMC2, PI4K2A, PIP4P1, PLD3, PLP2, PLSCR1, POGLUT3, PRAF2, PRRC1, PSAP, PTRH2, PTTG1IP, QSOX2, RAB10, RAB11B, RAB2A, RAB9A, RABAC1, RAP1A, RCE1, RDH11, RER1, RHOB, RNF121, RRAS2, RTN3, RUSF1, SAMM50, SCAMP2, SCAMP3, SCAMP4, SCARB1, SCARB2, SCO2, SEC61A1, SEL1L, SGPL1, SH3GLB1, SLC17A5, SLC18B1, SLC1A1, SLC1A3, SLC1A5, SLC25A10, SLC25A32, SLC25A5, SLC2A6, SLC30A1, SLC31A1, SLC35F2, SLC35F6, SLC38A2, SLC38A7, SLC39A1, SLC3A2, SLC44A1, SLC5A6, SLC6A15, SLC7A1, SNX6, SPCS2, SPNS1, SPTLC1, SRPRB, SSR1, ST3GAL4, STARD3NL, STEAP3, STOM, STT3A, STX10, STX12, STX18, STX5, STX7, STX8, SURF4, SV2A, SYNGR1, SYNGR2, SYS1, TECR, TFRC, TIMM17A, TIMM17B, TIMM22, TIMMDC1, TM9SF2, TM9SF3, TM9SF4, TMED10, TMED2, TMED7, TMEM115, TMEM126A, TMEM165, TMEM167A, TMEM205, TMEM259, TMEM33, TMEM43, TMEM65, TMEM87A, TMEM97, TMX1, TNFRSF10B, TPD52, TPD52L2, TSPAN3, TSPAN6, TTYH3, UBIAD1, UQCC5, UQCC6, VAMP3, VAMP7, VANGL1, VANGL2, VDAC1, VDAC2, VDAC3, VMP1, VTI1B, WLS, YIF1A, YIF1B, YIPF3, YIPF6, ZDHHC20, ZMPSTE24

Column: media-2.xlsx-Probes_1_2_chol-diaz-label_1
Genes (21): ACAA2, ACLY, ANXA6, APP, CAT, CD81, CYB5R3, ERLIN2, FECH, GBA1, LIPA, LSS, NPC1, OSBP, SCP2, SOAT1, STARD3NL, TM7SF2, TSPO, VDAC1, VDAC2

Column: media-2.xlsx-GO-annotations_lists-Unnamed_1
Genes (62): ABCA1, ABCG1, ANXA6, APOA1, APOA2, APOC3, APOD, APOF, CAV1, CD81, CETP, ERLIN1, ERLIN2, GPR141, GPR183, GRAMD1A, GRAMD1B, GRAMD1C, INSIG1, INSIG2, MINAR2, NFE2L1, NPC1, NPC1L1, NPC2, NR1H3, OSBP, OSBP2, OSBPL10, OSBPL11, OSBPL1A, OSBPL2, OSBPL3, OSBPL5, OSBPL6, OSBPL7, OSBPL8, OSBPL9, PMP2, PROM1, PROM2, PTCH1, RORA, RORC, SCAP, SCARB2, SCP2, SIDT1, SLC38A9, SOAT1, SOAT2, STAR, STARD3, STARD3NL, STARD4, STARD5, SULT2B1, SYP, TSPO, TSPO2, VDAC1, VDAC2

Column: media-2.xlsx-GO-annotations_lists-Unnamed_3
Genes (127): ABCA1, ABCG1, ABCG4, ABCG5, ABCG8, ACAT1, ANXA6, APOA1, APOA2, APOA4, APOA5, APOB, APOC1, APOC3, APOD, APOE, APOF, ARV1, CAV1, CD36, CD81, CDH13, CEL, CES1, CETP, CH25H, COLEC12, CRP, CYP27A1, CYP39A1, CYP46A1, CYP51A1, CYP7A1, CYP7B1, CYP8B1, DHCR24, DHCR7, DHH, DHRS11, DHRS4, EBP, ERLIN1, ERLIN2, FADS1, GBA1, GBA2, GPIHBP1, GPR141, GPR183, GRAMD1A, GRAMD1B, GRAMD1C, HSD17B7, HSD3B1, HSD3B2, IHH, INSIG1, INSIG2, LBR, LCAT, LDAH, LDLR, LIPA, LIPC, LIPE, MINAR2, MSR1, MTTP, NCEH1, NFE2L1, NPC1, NPC1L1, NPC2, NR1H3, OSBP, OSBP2, OSBPL10, OSBPL11, OSBPL1A, OSBPL2, OSBPL3, OSBPL5, OSBPL6, OSBPL7, OSBPL8, OSBPL9, PCSK9, PLTP, PMP2, PROM1, PROM2, PTCH1, RORA, RORC, SAMD1, SC5D, SCAP, SCARB1, SCARB2, SCARF1, SCP2, SHH, SIDT1, SLC38A9, SMAD3, SOAT1, SOAT2, SORL1, SRD5A2, SREBF1, STAB1, STAB2, STAR, STARD3, STARD3NL, STARD4, STARD5, SULT2B1, SYP, THBS1, TM7SF2, TREM2, TSPO, TSPO2, VDAC1, VDAC2, VLDLR

Column: media-2.xlsx-GO-annotations_lists-Unnamed_6
Genes (401): ABCA1, ABCA12, ABCA13, ABCA2, ABCA3, ABCA5, ABCA7, ABCA8, ABCB11, ABCB4, ABCC8, ABCD1, ABCG1, ABCG4, ABCG5, ABCG8, ACAA2, ACADL, ACADVL, ACAT1, ACLY, ACOX1, ACSL3, ACSM1, ACSM3, ADIPOQ, ADTRP, AGT, AGTR1, AKR1C1, AKR1D1, AKT1, AMFR, ANGPTL3, ANKRA2, ANXA2, ANXA6, AP2A1, AP2M1, APBB1, APBB3, APOA1, APOA2, APOA4, APOA5, APOB, APOBR, APOC1, APOC2, APOC3, APOD, APOE, APOF, APOL1, APOL2, APOL5, APOM, APP, AQP8, ARHGEF10L, ARL8B, ARV1, CASR, CAT, CAV1, CAV3, CCL3, CCR5, CD24, CD36, CD68, CD81, CD9, CDH13, CEBPA, CEL, CES1, CES3, CETP, CFTR, CH25H, CIDEB, CLN3, CLN6, CLN8, CLTC, CLU, CNBP, CNPY2, COLEC12, COMMD9, CRP, CSK, CUBN, CXCL16, CYB5R1, CYB5R2, CYB5R3, CYP11A1, CYP11B1, CYP11B2, CYP19A1, CYP1A2, CYP1B1, CYP21A2, CYP26A1, CYP26B1, CYP26C1, CYP27A1, CYP2C9, CYP2D6, CYP39A1, CYP3A4, CYP46A1, CYP4V2, CYP51A1, CYP7A1, CYP7B1, CYP8B1, DAB2, DAG1, DGAT1, DGAT2, DGKQ, DHCR24, DHCR7, DHH, DHRS11, DHRS4, DISP3, DKK1, DLG1, DLL4, DNAJA1, EBP, EBPL, EEPD1, EGF, EHD1, EIF2A, EMP2, ENPP7, EPHX2, ERG28, ERLIN1, ERLIN2, F7, FA2H, FABP3, FABP4, FADS1, FAXDC2, FBXW7, FCER1G, FDFT1, FDPS, FDX1, FDXR, FECH, FGF1, FGF21, FGFR4, FLOT1, FMO5, FURIN, G6PC1, G6PD, GBA1, GBA2, GNB3, GPIHBP1, GPLD1, GPR141, GPR183, GPS2, GRAMD1A, GRAMD1B, GRAMD1C, HDAC9, HDLBP, HMGCR, HMGCS1, HMGCS2, HMOX1, HNF4A, HNRNPK, HSD17B7, HSD3B1, HSD3B2, HSP90B1, HSPD1, HSPG2, IDI1, IDI2, IHH, IL18, IL19, IL4, ILDR1, INHBA, INHBB, INSIG1, INSIG2, ITGB1, ITGB2, KHSRP, LAMTOR1, LANCL1, LBR, LCAT, LDAH, LDLR, LDLRAP1, LEP, LEPR, LIMA1, LIPA, LIPC, LIPE, LIPG, LPCAT3, LPL, LRP1, LRP10, LRP12, LRP1B, LRP2, LRP5, LRP6, LRP8, LRPAP1, LSS, LYN, MALL, MALRD1, MBTPS1, MBTPS2, MED13, MESD, MFSD2A, MIA3, MINAR2, MLC1, MPO, MSMO1, MSR1, MTTP, MVD, MVK, MYADM, MYD88, MYLIP, NAXE, NCEH1, NFE2L1, NFKB1, NFKBIA, NPC1, NPC1L1, NPC2, NR0B2, NR1D1, NR1H2, NR1H3, NR1H4, NR5A2, NSDHL, NUS1, OLR1, OSBP, OSBP2, OSBPL10, OSBPL11, OSBPL1A, OSBPL2, OSBPL3, OSBPL5, OSBPL6, OSBPL7, OSBPL8, OSBPL9, PCSK9, PICALM, PIP4K2A, PIP4P1, PLA2G10, PLA2G12B, PLA2G2A, PLA2G2E, PLA2G3, PLA2G5, PLA2G7, PLPP6, PLSCR3, PLTP, PMP2, PMVK, PNLIP, PON1, POR, PPARA, PPARD, PPARG, PPT1, PRKAA1, PRKAA2, PRKACA, PRKACB, PRKACG, PRKAG2, PROM1, PROM2, PTCH1, RALA, RALY, REEP2, RELCH, RELN, RFTN1, RORA, RORC, RXRA, S100A10, SAMD1, SC5D, SCAP, SCARB1, SCARB2, SCARF1, SCP2, SEC14L2, SEC24A, SERAC1, SERPINA12, SHH, SIDT1, SIRT1, SLC22A24, SLC38A9, SMAD2, SMAD3, SMO, SMPD1, SMPD3, SNX17, SOAT1, SOAT2, SOCS5, SOD1, SORL1, SPG11, SPRING1, SQLE, SRD5A2, SREBF1, SREBF2, STAB1, STAB2, STAR, STARD3, STARD3NL, STARD4, STARD5, STX12, SULT1C3, SULT2A1, SULT2B1, SYK, SYP, SYT1, SYT7, TGFB1, TGFBR1, TGFBR2, THBS1, TICAM1, TLR4, TLR6, TM7SF2, TMED2, TMEM97, TPCN2, TREM2, TSKU, TSPO, TSPO2, TTC39B, VAPA, VDAC1, VDAC2, VLDLR, VPS4A, VPS4B, VPS51, VPS52, VPS53, VPS54, XBP1, YJEFN3, ZBTB7B, ZDHHC8
